Source: Rummagene, which extracts columns of genes from supplementary tables. Genes are given as human symbols even where the study used another organism, and not in the table's order.

Genes (6): C4A C6 C3 C7 C2 C5
Column: fmed-07-00247.nxml--Oxford_code
Caption: regression of percent change in acceleration against policy indicators recorded in the Oxford dataset (**Table 1**)  Effect of mobility restrictions on variation of COVID-19 acceleration (cases/day2) during exponential growthaC1C2C3C4C5C6C7C8

Paper: PMC7256166
